Paper: PMC10793524
Source: Rummagene, which extracts columns of genes from supplementary tables. Genes are given as human symbols even where the study used another organism, and not in the table's order.

Column: nihpp-2023.12.22.23300468v1.nxml-Table_1-Nearest_gene
Genes (9): CDK5RAP3, CHN1, CLPB, CRK, DNAJB8, EBF3, ISL1, MN1, TOP1

Column: nihpp-2023.12.22.23300468v1.nxml-Table_1-Target_gene
Genes (5): CDK5RAP3, CRK, GATA2, ISL1, MN1
